Paper: PMC3834599
Source: Rummagene, which extracts columns of genes from supplementary tables. Genes are given as human symbols even where the study used another organism, and not in the table's order.

Column: mv-v19-2274.nxml--Ensembl_ID
Caption: expressed (at least 50% difference in expression; moderated t test raw p value <0.01; **Table 6**)  Differentially expressed genes high-risk CFH genotypes (YH/HH) versus low-risk CFH genotype (YY)OMDRSPO3DCNRGS1TRDNFIBINCYP39A1ADH7FAM153BC1orf21FABP3SNX13IL18RAPRPLP0ACER2CREB5VMO1IGFBP4ANGPTL4TGM2SFRP1LOXCCL23ACSL4CH25HTIMP1FBXO32FJX1ADAMTS9PI3MT1ASTC1CHI3L2NEUROD1IL1RL1
Genes (33): CHI3L2, IL33R, MT1A, FIBIN, CH25H, FBXO32, TIMP1, SFRP1, OMD, RGS1, IL18RAP, ANGPTL4, ACER2, ACSL4, TGM2, C1orf21, PI3, RPLP0, CYP39A1, ADAMTS9, SNX13, ADH7, CREB5, RSPO3, VMO1, FABP3, STC1, DCN, IGFBP4, LOX, TRDN, NEUROD1, FJX1

Column: mv-v19-2274.nxml--Symbol
Genes (34): NEUROD1, FIBIN, CREB5, PI3, TGM2, RSPO3, IGFBP4, ACSL4, RPLP0, TIMP1, IL18RAP, IL33R, LOX, FJX1, MT1A, SFRP1, CHI3L2, FABP3, STC1, RGS1, C1orf21, VMO1, ADH7, ANGPTL4, ACER2, OMD, ADAMTS9, CYP39A1, DCN, SNX13, FBXO32, TRDN, CCL23, CH25H
